Gene lists read by software from the paper's tables and supplementary files (Rummagene). Names were converted to human gene symbols, whatever the organism studied; row order is not kept.

Genes (17): CDH13, LAMP1, CD40, HLA-C, M6PR, LDLR, EIF2AK3, HLA-B, IFITM1, EFNA1, MCAM, ALCAM, IGF2R, LNPEP, EREG, SORT1, MUC1
Column: Supplementary_Data1.pdf-0-Unnamed_2

Genes (24): CNNM4, ECE1, LRP1, DNASE1L1, ATAD2, IL1RAP, ATP1B3, CXADR, SYPL1, FAS, UQCRC2, HLA-A, IGSF8, BST2, EPHB2, EPHB4, FOLR1, B2M, ADAM9, CSF1, SLC7A1, ITGB5, GPRC5A, SORL1
Column: Supplementary_Data1.pdf-1-SLC5A3

Genes (24): SLC16A3, ULBP2, CD81, CD47, SLC19A1, TMEM106B, SDC1, RPN1, CPM, PLP2, SLC39A14, STEAP4, ATP1B1, OTOGL, SLC5A6, LRRC8A, KRABD3, PTPRK, ITGAV, PTK7, ITGA5, NCSTN, SLC38A2, TFRC
Column: Supplementary_Data1.pdf-2-SLC46A1

Genes (24): CD151, SECTM1, CNN3, ENG, OSMR, PROCR, SLC4A2, HSD17B10, MST1R, PLXNB2, BSG, CANX, ERBB2, CD109, CD55, CDCP1, PTGFRN, SLC16A1, ATP1A1, LGALS1, GPC1, CD46, SLC31A1, TACSTD2
Column: Supplementary_Data1.pdf-3-MICA

Genes (24): PVR, ANO6, CD58, SLC1A4, PTPRS, CDC50A, ICAM1, CD46, CD44, SLC38A1, CNNM3, TGFBR3, SLC1A5, SIRPA, TPBG, ANTXR1, ABCC1, F3, SLC44A2, DSG2, RPS3, MSLN, HEG1, ITGA3
Column: Supplementary_Data1.pdf-4-PTPRJ

Genes (21): EFNB1, MMP14, LRRC8D, AXL, LAMA5, ATP2B4, MPZL1, CD9, NEO1, SLC30A1, MTHFD1, SLC6A6, STAT1, SLC2A1, SLC3A2, SPINT1, KRT7, CD276, PLXNA1, RAB7A, IGF1R
Column: Supplementary_Data1.pdf-5-PDIA6

Genes (24): ADAM10, ADIPOR2, CD63, RPS27A, LMAN2, CD59, SLC7A5, SCARB1, SLC44A1, TUBA1B, PPIA, LAMP2, TOMM20, ITGB1, DAG1, BCAM, PTPRF, SERPINH1, JUP, CD99L2, PLAUR, L1CAM, EGFR, CD99
Column: Supplementary_Data1.pdf-6-TNPO1

Genes (24): VDAC1, KRT17, NPTN, CPS1, HSPA9, ATP5F1B, ATP5F1A, NOTCH2, ALPP, TUBB, RPN2, ATP2A2, DLD, ITGA2, HDLBP, DDX3X, PPIB, SLC25A5, SDC4, OLR1, RAC1, SSR1, TNFRSF10B, PDIA3
Column: Supplementary_Data1.pdf-7-PODXL

Genes (25): P4HB, CNPY2, TPM3, GANAB, PCBP1, HSP90B1, EPHA2, GNAI2, PC, METTL21C, ITGA6, RAN, PRDX1, BMP3, CCT3, TUBB4B, LGR4, PHB2, ATP5PO, PDIA4, SLC4A7, SYNM, CADM4, CALR, VASN
Column: Supplementary_Data1.pdf-8-PLEC

Genes (24): LRPPRC, HSPA5, HSP90AB1, DDOST, KRT8, RTN4, HSPA8, ADAM15, F11R, CLTC, PRKCSH, EPHX1, HSPD1, HNRNPH1, S100A6, NPR3, CFL1, VDAC2, CAPZB, MCM3, ITFG1, PRNP, PGK1, ANXA2
Column: Supplementary_Data1.pdf-9-THBD

Genes (24): H2AJ, LSR, PHB1, MET, GNAI3, EEF1A1, HNRNPK, PRDX4, HSPH1, PRDX6, GAPDH, VDAC3, ACTN4, IQGAP1, PRDX3, SLC25A3, DSTN, DDX17, PLS3, EEF2, ACTB, ACTG1, HSP90AA1, CAPRIN1
Column: Supplementary_Data1.pdf-10-TUFM

Genes (14): HNRNPM, AKR1C2, FLNA, YWHAB, PKM, CCT8, ENO1, ITGA1, FLNB, IPO4, VPS35, PRKDC, CSE1L, IMMT
Column: Supplementary_Data1.pdf-11-ITGB4

Genes (6): ATAD2, IFITM1, EREG, SLC12A7, CD40, EFNA1
Column: Supplementary_Data1.pdf-12-Gene_symbol

Genes (24): LRP1, LAMA5, ANTXR1, CD276, LDLR, NT5E, ECE1, HLA-B, HLA-A, CD59, BST2, ITGB5, ITGA5, CD151, M6PR, PRNP, IGF2R, SORT1, MICA, OLR1, SLC7A1, CXADR, SLC39A14, ALCAM
Column: Supplementary_Data1.pdf-13-SORL1

Genes (25): EPHB2, CPM, GPRC5A, MUC1, PTK7, LGALS1, SPINT1, ATP1B3, CD99, CD46, ADAM9, TACSTD2, RPS3, DSG2, CDH13, CD81, EPHB4, HEG1, CD55, ULBP2, ANKH, SDC1, OSMR, ITGAV, SLC5A3
Column: Supplementary_Data1.pdf-14-MCAM

Genes (23): PTPRJ, TMEM106B, SLC46A1, PTPRS, ITGA3, CD44, MCM3, DNASE1L1, GNAI3, JUP, LNPEP, IL1RAP, NCSTN, AXL, PTGFRN, ADIPOR2, IGSF8, ADAM10, PLP2, ENG, LRRC8A, SLC19A1, SLC16A1
Column: Supplementary_Data1.pdf-15-SLC44A2

Genes (21): CANX, CD46, ADAM15, TFRC, ATP1A1, KRT7, CD47, NEO1, ABCC1, ERBB2, CNNM4, PROCR, SLC6A6, LMAN2, CDC50A, TPBG, BSG, LAMP1, SLC1A4, PLXNB2, ATP1B1
Column: Supplementary_Data1.pdf-16-SLC38A1

Genes (23): HNRNPK, CD109, PLXNA1, SLC2A1, RTN4, RPN1, PVR, PCBP1, SLC31A1, FOLR1, ITGB1, MMP14, SYPL1, TNFRSF10B, DAG1, KRT17, CNPY2, GPC1, RAC1, CD63, RPS5, PRDX1, CD58
Column: Supplementary_Data1.pdf-17-RAN

Genes (25): SIRPA, NOTCH2, SLC44A1, PTPRF, PRDX3, SERPINH1, KRABD3, SDC4, RAB7A, PODXL, IGF1R, TNPO1, PC, EFNB1, ATP5PO, SLC30A1, F3, STEAP4, CAPZB, B2M, ATP2A2, DLD, SSR1, BMP3, SLC5A6
Column: Supplementary_Data1.pdf-18-FAS

Genes (25): ENO1, HNRNPH1, NPTN, MPZL1, BCAM, HLA-C, CNNM3, TUBA1B, EGFR, ICAM1, PDIA6, L1CAM, MSLN, CD9, ATP5F1B, ITGA2, SLC38A2, TOMM20, SLC16A3, HSPH1, P4HB, GAPDH, LRRC8D, PTPRK, MST1R
Column: Supplementary_Data1.pdf-19-ATP2B4

Genes (25): PDIA4, HSP90B1, DSTN, PRKDC, SLC3A2, ANXA2, CALR, GNAI2, SLC25A3, ALPP, PLAUR, PLEC, TUBB4B, HSPA8, ITGA6, SCARB1, CD14, RPS27A, PHB1, CSF1, F11R, NPR3, SLC1A5, TPM3, FLNA
Column: Supplementary_Data1.pdf-20-HSPA9

Genes (24): SLC25A5, SLC7A5, CNN3, DDX3X, VDAC3, RPN2, HSD17B10, CPS1, OTOGL, KRT8, ANO6, SLC25A11, IQGAP1, ACTB, PKM, VDAC2, TGFBR3, EIF2AK3, PGK1, PTPRA, SECTM1, SLC25A13, TUBB, EEF1A1
Column: Supplementary_Data1.pdf-21-ATP5A1

Genes (24): IMMT, SLC4A2, HSP90AB1, GANAB, EPHA2, PDIA3, PHB2, LRPPRC, EPHX1, CSE1L, PRDX2, EEF2, CFL1, CAPRIN1, SLC3A2, VDAC1, STAT1, S100A6, CCT8, THBD, PRDX4, MTHFD1, CDCP1, CADM4
Column: Supplementary_Data1.pdf-22-UQCRC2

Genes (23): PPP2R1A, VASN, H2AJ, DDX17, PFN1, ACTN4, PRKCSH, SYNM, ACTG1, FLNB, PRDX6, ITGA1, HSPD1, SLC4A7, WARS1, PPIB, IPO4, MET, ITGB4, HSPA5, DDOST, HSP90AA1, HNRNPM
Column: Supplementary_Data1.pdf-23-LSR

Genes (8): AKR1C2, PPIA, CLTC, PLS3, ANXA5, CD99L2, VPS35, LGR4
Column: Supplementary_Data1.pdf-24-METTL21C

Genes (12): HLA-C, CD40, STAT1, GNAI3, HLA-B, HLA-A, NT5E, IFITM1, ITGA1, B2M, WARS1, ICAM1
Column: Supplementary_Data1.pdf-25-Unnamed_2

Genes (25): ATP5PO, MUC1, LAMP1, CD47, ITGB4, SLC25A3, CD59, PCBP1, BST2, JUP, HEG1, PPIA, CD276, OLR1, CD81, CAPZB, RAN, PRDX3, CSF1, ADIPOR2, ADAM10, PRNP, CD44, GANAB, DLD
Column: Supplementary_Data1.pdf-26-SECTM1

Genes (25): HNRNPK, LSR, EREG, CDCP1, TNFRSF10B, PRDX1, CALR, GNAI2, ENG, DSG2, PTPRK, NPTN, SDC4, PROCR, EPHX1, IQGAP1, CD63, LRPPRC, RAC1, ADAM15, ANTXR1, HSD17B10, PODXL, RPS3, SLC39A14
Column: Supplementary_Data1.pdf-27-CD99

Genes (23): SLC25A5, LRRC8A, PLEC, ACTG1, PTPRS, PDIA4, IMMT, MET, NEO1, ITGB1, EEF1A1, L1CAM, LGALS1, CD46, SERPINH1, RPS27A, PHB1, RPN2, ERBB2, EPHB2, LAMA5, CD151, ATAD2
Column: Supplementary_Data1.pdf-28-CCT8

Genes (23): PLP2, BSG, MST1R, ITGB5, IGF2R, SLC4A7, PLXNA1, PVR, ITGA3, PRDX6, SLC44A2, PRKDC, BMP3, PRDX4, PLAUR, VDAC2, HSPH1, SPINT1, SDC1, NPR3, SLC6A6, ANKH, DAG1
Column: Supplementary_Data1.pdf-29-CNPY2

Genes (23): SSR1, PTGFRN, SLC16A1, ATP1A1, EPHA2, AXL, KRABD3, THBD, PTPRF, ECE1, OSMR, HNRNPM, ITGA6, PLXNB2, YWHAB, CD46, NOTCH2, CD55, KRT17, CANX, NCSTN, MPZL1, RPN1
Column: Supplementary_Data1.pdf-30-SLC30A1

Genes (25): EGFR, PRKCSH, PKM, CADM4, PTK7, CPM, EFNB1, IGSF8, ITGA5, LRRC8D, ATP1B1, SLC38A1, ATP5F1A, ATP1B3, ANXA2, PTPRJ, F11R, SLC46A1, SLC16A3, RTN4, ABCC1, DNASE1L1, LDLR, CDC50A, CXADR
Column: Supplementary_Data1.pdf-31-SLC5A6

Genes (23): M6PR, GAPDH, CD109, STEAP4, SLC44A1, DDOST, KRT8, BCAM, TUBA1B, EFNA1, MCAM, HSPA8, IL1RAP, ULBP2, DDX17, ACTB, HSP90B1, UQCRC2, FLNB, HSPA5, S100A6, HSPA9, HSPD1
Column: Supplementary_Data1.pdf-32-LMAN2

Genes (24): ITGAV, SLC7A5, DSTN, TNPO1, ITGA2, IGF1R, ALPP, SIRPA, DDX3X, PHB2, SORL1, ATP5F1B, TFRC, EPHB4, PC, TMEM106B, SYPL1, TOMM20, VASN, RAB7A, PDIA3, SLC1A4, MSLN, MMP14
Column: Supplementary_Data1.pdf-33-SCARB1

Genes (25): CPS1, EEF2, TACSTD2, HNRNPH1, CLTC, LRP1, PDIA6, ENO1, P4HB, FLNA, KRT7, ACTN4, HSP90AB1, CSE1L, SLC19A1, CD58, ATP2A2, LGR4, SLC7A1, VDAC1, PPIB, TUBB4B, CD9, TPBG, CFL1
Column: Supplementary_Data1.pdf-34-H2AFJ

Genes (24): RPS5, GPRC5A, OTOGL, MICA, CNNM4, SLC4A2, ANO6, CNNM3, TUBB, FOLR1, SLC5A3, IPO4, SLC1A5, MCM3, AKR1C2, ADAM9, METTL21C, ALCAM, SORT1, SLC2A1, SLC3A2, SLC31A1, VDAC3, TPM3
Column: Supplementary_Data1.pdf-35-FAS

Genes (18): ATP2B4, EIF2AK3, F3, MTHFD1, CAPRIN1, SLC3A2, CDH13, LNPEP, PGK1, CNN3, TGFBR3, CD14, CD99L2, SYNM, HSP90AA1, VPS35, SLC38A2, GPC1
Column: Supplementary_Data1.pdf-36-PLS3

Genes (25): PTPRA, HLA-A, SUSD2, CSF1, SLC46A1, SECTM1, UQCRC2, LGR4, CDCP1, PTPRK, B2M, EIF2AK3, LSR, IFITM1, CD47, CDC50A, METTL21C, HSD17B10, MST1R, HLA-B, BST2, ICAM1, MUC1, CD40, LAMP1
Column: Supplementary_Data1.pdf-38-STAT1

Genes (24): FAS, IGSF8, SLC5A6, ENG, SLC4A7, CLTC, STEAP4, THBD, MET, NPTN, LDLR, IL1RAP, PLP2, EPHX1, RPN2, SLC4A2, DNASE1L1, CNNM4, SYPL1, OTOGL, DLD, CD99L2, RAC1, PROCR
Column: Supplementary_Data1.pdf-39-SLC16A3

Genes (22): NCSTN, ATP1B1, SLC30A1, ITGB5, CALR, CNNM3, SLC25A5, PPP2R1A, PPIB, CD46, EPHB2, ERBB2, CD81, SLC1A5, ANO6, KRABD3, VASN, RPN1, CD9, MCAM, LRRC8A, RPS27A
Column: Supplementary_Data1.pdf-40-CANX

Genes (22): SLC44A2, LGALS1, CD151, ITGB4, LRRC8D, IGF2R, MPZL1, VDAC1, PRKCSH, SLC12A7, ACTG1, CD63, PLAUR, BSG, CNN3, CDH13, SIRPA, PVR, CD44, MSLN, ATP5F1A, GNAI2
Column: Supplementary_Data1.pdf-41-PDIA6

Genes (23): SLC38A1, ATP5F1B, L1CAM, PTPRJ, SLC38A2, CD109, EPHA2, ALCAM, TOMM20, MTHFD1, ATP1A1, CPS1, FOLR1, SLC39A14, DDX3X, SLC25A11, ATP2B4, SLC25A3, ATP1B3, SLC5A3, SCARB1, SLC7A5, ABCC1
Column: Supplementary_Data1.pdf-42-PODXL

Genes (23): CPM, RPS3, DDOST, PPIA, HSPA5, BCAM, PTK7, ITGA3, ADAM9, SLC3A2, CD59, IGF1R, TMEM106B, HSPD1, TFRC, GMPS, ITGAV, CD276, PLXNB2, PC, PDIA3, LNPEP, EGFR
Column: Supplementary_Data1.pdf-43-PVRL2_NECTIN2

Genes (24): JUP, CD99, ITGB1, EFNB1, ULBP2, GANAB, PTPRF, TPM3, SERPINH1, PDIA4, SPINT1, NEO1, DAG1, CADM4, ADAM10, PRDX1, SLC3A2, SLC16A1, HSP90B1, EFNA1, ITGA6, OSMR, EPHB4, PRDX4
Column: Supplementary_Data1.pdf-44-PLXNA1

Genes (25): NOTCH2, HSPA9, H2AJ, TGFBR3, PTPRS, S100A6, LRPPRC, DSG2, PRDX6, SLC19A1, VDAC2, ECE1, TACSTD2, AXL, ITFG1, M6PR, ALPP, SYNM, SLC31A1, SLC2A1, SORT1, PHB2, HEG1, CFL1, EREG
Column: Supplementary_Data1.pdf-45-PTGFRN

Genes (25): TPBG, CD46, KRT17, TNFRSF10B, TUBB, LMAN2, DDX17, SDC4, SLC1A4, LRP1, ITGA5, TUBA1B, RAN, PHB1, SDC1, ITGA1, CAPZB, CD58, SLC6A6, TUFM, ATP5PO, ANTXR1, SLC44A1, PARK7, PCBP1
Column: Supplementary_Data1.pdf-46-LAMA5

Genes (25): GNAI3, SLC7A1, TRAP1, TUBB4B, CNPY2, HSPA8, P4HB, GPC1, DSTN, PLS3, ACTB, ITGA2, CD55, YWHAB, ANXA2, ATP2A2, GPRC5A, NPR3, ADIPOR2, ATAD2, F11R, CXADR, ADAM15, CCT3, IQGAP1
Column: Supplementary_Data1.pdf-47-EEF1A1

Genes (23): MMP14, PLEC, RTN4, CSE1L, F3, HSP90AA1, PRDX3, RAB7A, OLR1, HSP90AB1, SSR1, LAMP2, PRNP, ACTN4, PRKDC, GAPDH, BMP3, TNPO1, EEF2, FLNB, PKM, ANXA5, KRT7
Column: Supplementary_Data1.pdf-48-SORL1

Genes (23): HSPH1, SLC25A13, UBA1, HNRNPK, PRDX2, MCM3, MICA, KRT8, VPS35, EIF4A2, AKR1C2, HNRNPM, VDAC3, HNRNPH1, ENO1, CAPRIN1, PEBP1, IMMT, IPO4, HDLBP, PFN1, FLNA, PGK1
Column: Supplementary_Data1.pdf-49-CCT8

Paper: PMC12059461
